Gene lists read by software from the paper's tables and supplementary files (Rummagene). Names were converted to human gene symbols, whatever the organism studied; row order is not kept.

Genes (8): BBS4, BBS1, BBS7, BBS12, BBS2, CFAP418, MKKS, BBS9
Column: 41525_2022_311_MOESM3_ESM.xlsx-Table_S5-Unnamed_25
Caption: was private, so no common distribution of alleles between families was found (Supplementary Tables **5**)  Supplementary Table S5

Genes (14): ALMS1, WDPCP, TRIM32, IFT172, MKS1, CEP290, CORO2B, BBS9, MKKS, PDE6B, BBS7, BBS5, SDCCAG8, NPHP4
Column: 41525_2022_311_MOESM3_ESM.xlsx-Table_S5-Unnamed_32
Caption: was private, so no common distribution of alleles between families was found (Supplementary Tables **5**)  Supplementary Table S5

Genes (24): CFAP418, CEP290, CORO2B, PDE6B, BBS4, WDPCP, IFT27, BBS1, BBS7, MKKS, TRIM32, ALMS1, NPHP4, ARL6, IFT172, SDCCAG8, BBS10, CEP41, ZNF17, BBS12, MKS1, BBS5, BBS9, BBS2
Column: 41525_2022_311_MOESM2_ESM.xlsx-Table_S4-Unnamed_1
Caption: 15 biallelic disease-causing genes were found. The most mutated gene was BBS1, appearing in **4**  Supplementary Table S4

Genes (12): BBS12, MKKS, BBS1, ZNF17, ARL6, CFAP418, BBS2, IFT27, CEP41, BBS5, CORO2B, BBS10
Column: 41525_2022_311_MOESM4_ESM.xlsx-Table_S6-Unnamed_24
Caption: genes were overrepresented as modifiers compared to the rest, which were MKKS, IFT172 (MIM ***6**)  Supplementary Table S6

Paper: PMC9283419
